Paper: PMC8842751
Gene lists read by software from the paper's tables and supplementary files (Rummagene). Names were converted to human gene symbols, whatever the organism studied; row order is not kept.

Column: jpd-12-jpd212730.nxml--Gene
Caption: of rare variants on STN-DBS outcome. Nominally significant findings were detected for 14 genes (**Table 3**)  Results of the joint burden analysis of rare variants on STN-DBS outcome. The Burden, SKATO, and SKAT test of the SKAT package were performed for the four DBS outcome groups (ST Axial subscore, LT Axial subscore, ST LEDD, and LT LEDD). Three genes (CRHR1, IP6K2, PRSS3) showed nominally significant p-values for the excellent outcome by all 3 tests (bold-typed)CHD9CRHR1HIP1RIP6K2ITGA8KCNS3LRRK2MAP4K4MED12LPAMPRSS3RIMS1SMPD1TMEM175
Genes (13): BRIP1, CNTN1, DNAH17, HIP1R, KCNIP3, LRRK2, NEK1, PRKN, RIT2, SH3GL2, SIPA1L2, UBAP2, VPS13C
